Source: Rummagene, which extracts columns of genes from supplementary tables. Genes are given as human symbols even where the study used another organism, and not in the table's order.

Genes (6): CLOCK HCRTR2 NOCT PER3 RASD1 VAMP3
Column: v1.xml-Table_2-Gene

Paper: PMC13628092
